Paper: PMC9203380
Source: Rummagene, which extracts columns of genes from supplementary tables. Genes are given as human symbols even where the study used another organism, and not in the table's order.

Column: 277_2022_4841_MOESM1_ESM.docx-0-Gene_Symbol
Caption: potential role in the pathogenesis of CMV or in any viral infection (Supplementary Table **1**)  Supplementary file1 (DOCX 149 KB)
Genes (50): CCL4, CCL5, CCL8, CCR5, CCR8, CD48, CXCL1, CXCL10, CXCL12, CXCR2, CXCR4, FOXP3, IFNAR1, IFNAR2, IFNG, IFNGR1, IFNGR2, IFNK, IFNL1, IFNL2, IFNL3, IL10, IL10RA, IL10RB, IL12A, IL12RB1, IL12RB2, IL1A, IL1B, IL1RN, IL2, IL2RA, IL2RB, IL33R, IL36R, IL4, IL4R, IL6, IL6R, IL7R, KIR2DL1, KIR2DL3, KIR2DS4, KIR3DL1, KIR3DL2, KIR3DL3, LTA, TGFB1, TGFB2, TNF

Column: 277_2022_4841_MOESM1_ESM.docx-1-Gene
Caption: potential role in the pathogenesis of CMV or in any viral infection (Supplementary Table **1**)  Supplementary file1 (DOCX 149 KB)
Genes (44): CCL4, CCL5, CCL8, CCR5, CCR8, CD48, CXCL12, FOXP3, IFNAR1, IFNAR2, IFNG, IFNGR1, IFNGR2, IFNL1, IFNL2, IFNL3, IL10, IL10RA, IL10RB, IL12A, IL12RB1, IL1A, IL1B, IL1RN, IL2, IL2RA, IL2RB, IL33R, IL36R, IL4, IL4R, IL6, IL6R, IL7R, KIR2DL1, KIR2DL3, KIR2DS4, KIR3DL1, KIR3DL2, KIR3DL3, LTA, TGFB1, TGFB2, TNF

Column: 277_2022_Article_4841.nxml--CMV_reactivation
Caption: best model were the number of genetic variables and the AUC value (Supplementary Table **3**)  Polymorphisms included in the CMV predictive model selected. Score values (0 or 1), odds ratio, and coefficient assigned to each genotype in the prediction modelCXCL12IL12AKIR3DL1TGFB2CD48
Genes (7): CD48, CXCL12, IL12A, IL1RN, KIR3DL1, TGFB2, TNF

Column: 277_2022_Article_4841.nxml--Gene
Genes (5): CD48, CXCL12, IL12A, KIR3DL1, TGFB2
